Paper: PMC7701502
Gene lists read by software from the paper's tables and supplementary files (Rummagene). Names were converted to human gene symbols, whatever the organism studied; row order is not kept.

Column: JCMM-24-13408.nxml--GENE
Caption: those of the housekeeping gene actin‐beta (ACTB). The primers used are listed in Table **1**  Primer sequences used in this study (qRT‐PCR)CHOPReverseIL‐6MCP‐1IRE1αJNK1COL4A1FNSTAT3ACTB
Genes (6): ACTB FN1 STAT3 COL4A1 DDIT3 MAPK8
